Source: Rummagene, which extracts columns of genes from supplementary tables. Genes are given as human symbols even where the study used another organism, and not in the table's order.

Genes (214): CYBC1, ELP2, GTF3C2, ZBTB48, PIGT, ZBED5, CHFR, CTSL, RUNDC3B, RDM1, SLC50A1, RNF121, INAFM1, PIGA, AGTRAP, KLHL22, RNF38, DHX35, PANK2, XRCC6, FHL1, BEX2, NECAP2, ZNF343, CYLD, NFATC4, RPS6KC1, SPOP, SLX9, ZMYND11, C20orf96, DLG1, NUDT1, MAPK12, SOD2, MGST1, SPPL2B, FIGNL1, PIMREG, EXD2, PKN1, ACSF3, FMNL3, MORF4L2, ZC4H2, APP, ADCK1, TMEM9, RBM12, HNRNPLL, UBB, ATXN2L, NFAT5, PLAC1, NIP7, RBBP8, DEF8, KMT2A, CYB561, EXOC1, GRB10, PVR, BRD8, CHN1, TOMM40L, OSGIN2, NCBP2, SEPTIN9, ZNF107, NEK3, ZSCAN26, TJP2, HS6ST2, AMN1, CLASP1, PIGQ, MTMR14, ADAM15, UBAC2, ZNF140, NAPEPLD, FUOM, NT5C2, SHISA5, CLASRP, ADD1, DNASE1L1, LRRC8A, E2F5, RAD17, RASSF7, TMEM126A, CD164, RHNO1, RECK, UCHL5, EIF5A, NMRK1, DNAAF19, NCAPG2, SLC29A2, VEGFA, GALE, MGA, PPWD1, B4GALT2, SNRPG, TBCEL, PTGES3, BKGD, MYRF, PKIB, SCMH1, JMJD7-PLA2G4B, SREK1, ABL2, GPANK1, STIL, GABPB1, AOC3, GTF3C5, CCT6A, ALDH1A2, CNTFR, INPP5J, CSNK1A1, PRICKLE3, DCAF8, PRRT2, C1orf162, FAM222B, VCF2, OAZ1, COMT, RBMXL1, CDC45, SPATA33, LRR1, CENPX, DCAF11, REEP4, DCAKD, PCGF6, STRIP2, AZI2, C6orf120, OSTC, ZNF317, KCTD2, GLT8D1, SLC35H1, UBE2V1, EYA3, CIAPIN1, CDV3, CREB3L4, ZNF189, DPYSL5, SLC11A2, SEMA4B, SYNCRIP, LRCH4, CIB2, ANO6, AAAS, SERBP1, KDM6A, CD40, PIGN, PLPPR3, CLPSL2, SLC39A6, GDAP1, EPC1, ULK3, SHOX2, SLC26A6, FGFRL1, TFDP2, SMG7, SYDE1, MCOLN3, COPS3, FBXO44, HEXIM2, TMEM205, DBNDD2, ZNF207, GLB1L, ODF2, NR6A1, ELOVL1, HERC4, AKAP9, ZFYVE27, PHKA1, WWP2, LRP8, TATDN3, BLM, NDUFC1, CCNO, ARMC5, RPP38, UBA3, FAHD1, REEP1, TSEN2, MRPL52, COL13A1, FKBP11, MSANTD3, NGLY1, CCT3
Column: 41598_2020_79197_MOESM2_ESM.xlsx-Sheet1-Table_S1_Upregulated_genes_by_L1_ASP_activation
Caption: ASP activation using RNA-seq. We found 230 genes upregulated by L1 ASP activation (Table **S1**)  Supplementary Table S1

Paper: PMC7746726
